Paper: PMC3484148
Source: Rummagene, which extracts columns of genes from supplementary tables. Genes are given as human symbols even where the study used another organism, and not in the table's order.

Column: pone.0048119.pdf-4-Target
Genes (6): ADRA1A ADRA1B ADRA2A CHRNA7 CNR1 SLC2A2
